Paper: PMC12658114 (part 2 of 2)
Source: Rummagene, which extracts columns of genes from supplementary tables. Genes are given as human symbols even where the study used another organism, and not in the table's order.

Column: 41467_2025_65547_MOESM8_ESM.xlsx-BACE1_3_UTR_CE-cDNA-RBPs-Unnamed_5
Genes (92): ZNF415, HNRNPUL1, H2AC20, DPY30, KIF18B, PARP1, DAAM1, NELFB, RPL36A, SNRPA, SPEN, ZNF800, WDR87, PDS5A, TNIP2, GCN1, CDK13, MYO15A, BRAF, IRAG2, MTOR, EXOSC7, BAZ1A, CCDC25, ZNF512, TRMT6, UBA1, GNB5, SLTM, MROH7, UNC13B, ADHFE1, RYR3, H2BC9, C3orf85, TFAM, ARHGEF5, EXOSC3, FXR1, TOPAZ1, SRP9, PAFAH1B2, ZCCHC2, ARF3, LAMA2, ACAD8, PLAA, FANCE, HSD17B12, AHCYL1, SH3YL1, HNRNPF, HNRNPA2B1, RPL4, NSUN2, ABCA2, IGF2BP3, ELOA, HLA-B, MYO9A, RASAL1, PLEKHH1, MRPL37, IPO7, UMPS, LUZP1, TTC12, COL6A3, RIMBP3C, NOM1, KCTD8, TMEM237, DDX39B, MRTFB, PCBP2, CEP89, PCDH1, GNPTAB, STAU1, PCCA, TUBA1A, ELAVL3, CTNNBL1, PCLO, ST3GAL3, PRDX2, KATNAL2, DPYSL5, IRGQ, RAB5A, RPL24, LMO1

Column: 41467_2025_65547_MOESM8_ESM.xlsx-BACE1_3_UTR_CE-cDNA-RBPs-Unnamed_6
Genes (82): WDR1, AUTS2, RAVER1, FBXO22, DDX39B, H2AC14, FANCE, ARHGAP5, PARP1, MDH1, NRXN1, NAA25, TTC12, ATXN10, PCLO, TFAM, IGF2BP3, ELAVL4, TNIP2, UBA1, H3-4, ACTB, SORCS3, LAMA2, TEKT2, SLC6A6, MYO15A, ADAD2, HSPA9, SDHB, CIMAP1C, ITSN2, TUBA1A, KLHDC7A, RPL31, STX4, LMO1, PYCR1, SART3, FAM120C, ATP5F1B, STAU1, CBX5, USP9X, ELOA, TTLL5, SRP9, PCCA, HERC2, CHRDL2, CTNNBL1, MYO9A, PCDH15, DPYSL5, PLEKHH1, KCNMA1, BRAF, FXR2, ACTA1, SLTM, RNH1, FOLH1, H2BC5, MADD, TRMT6, PPFIBP2, PCDHGA11, ARMC6, DHX30, MRTFB, DRC1, IPO8, C3orf85, F12, PTH1R, SLX4IP, RRBP1, PDXK, MAJIN, RPS15, MGA, LBX2

Column: 41467_2025_65547_MOESM8_ESM.xlsx-BACE1_3_UTR_CE-cDNA-RBPs-Unnamed_7
Genes (79): SOD1, FMN1, ELAVL4, H2BC15, MYLK, FBN3, LMO1, SF1, ATXN3, FXR1, PCBP2, PKM, RRBP1, MRPL37, CTNNBL1, BRAF, ANK2, PDHB, DRD1, CIT, CRAMP1, MAN2C1, KMT2D, CCDC71, HEATR5B, MPND, POF1B, RNH1, HNRNPA3, LUZP1, STX11, UNC13B, NAA16, PRPS2, ELOA, IRGQ, IPO7, HEATR1, AR, ZNF566, RPL24, MGA, ABCA2, JUNB, TRMT6, SRPK2, PAFAH1B2, TNIK, CNTNAP4, IGF2BP3, PARP1, TUBB3, RSPRY1, ACTA1, HLA-DRB1, FLG, MAST3, DDX46, PDCD6IP, CCDC158, HLA-B, FANCE, SRP54, PLEKHH1, HNRNPDL, MRPS9, CDK2, IQGAP1, RPL31, SNRPA, SPATA32, DDX4, H2AC21, SLC6A6, MRTFB, ZDBF2, UBA3, TP53, PCCA

Column: 41467_2025_65547_MOESM8_ESM.xlsx-BACE1_3_UTR_CE-cDNA-RBPs-Unnamed_9
Genes (26): BRAF, LAMA2, C3orf85, STAU1, MYO9A, LMO1, PLEKHH1, DPYSL5, DDX39B, FANCE, SLTM, MRTFB, CTNNBL1, TNIP2, TTC12, MYO15A, IGF2BP3, TFAM, UBA1, SRP9, PARP1, PCCA, TUBA1A, ELOA, TRMT6, PCLO

Column: 41467_2025_65547_MOESM8_ESM.xlsx-BACE1_3_UTR_CE-cDNA-RBPs-Unnamed_10
Genes (23): FANCE, TRMT6, PCCA, FXR1, LMO1, ELOA, CTNNBL1, IGF2BP3, SNRPA, PAFAH1B2, BRAF, IPO7, IRGQ, RPL24, ABCA2, PLEKHH1, MRPL37, PCBP2, PARP1, MRTFB, LUZP1, HLA-B, UNC13B

Column: 41467_2025_65547_MOESM8_ESM.xlsx-BACE1_3_UTR_CE-cDNA-RBPs-Unnamed_11
Genes (18): MGA, SLC6A6, ELAVL4, PARP1, ELOA, ACTA1, FANCE, RNH1, PCCA, RPL31, PLEKHH1, CTNNBL1, MRTFB, RRBP1, LMO1, BRAF, IGF2BP3, TRMT6

Column: 41467_2025_65547_MOESM8_ESM.xlsx-BACE1_3_UTR_CE-cDNA-RBPs-Unnamed_13
Genes (45): SRP9, TUBA1A, CTNNBL1, ELOA, PAFAH1B2, MGA, TTC12, TNIP2, FANCE, IPO7, PCLO, PLEKHH1, DDX39B, STAU1, ABCA2, LUZP1, RRBP1, TFAM, RPL24, RNH1, MRPL37, DPYSL5, SLC6A6, PCCA, BRAF, ELAVL4, SNRPA, MYO15A, FXR1, C3orf85, TRMT6, IGF2BP3, RPL31, LMO1, HLA-B, LAMA2, MRTFB, PCBP2, UNC13B, PARP1, ACTA1, MYO9A, IRGQ, UBA1, SLTM

Column: 41467_2025_65547_MOESM8_ESM.xlsx-BACE1_3_UTR_CE-cDNA-RBPs-Unnamed_14
Genes (11): PARP1, BRAF, PCCA, FANCE, TRMT6, IGF2BP3, LMO1, MRTFB, ELOA, CTNNBL1, PLEKHH1

Column: 41467_2025_65547_MOESM8_ESM.xlsx-BACE1_3_UTR_CE-cDNA-RBPs-Unnamed_16
Genes (67): CPSF1, CCT5, CRYZ, HNRNPA2B1, UTP23, DAZL, TUT1, HNRNPL, DAZ4, PUM1, IGF2BP3, HNRNPD, SERBP1, CSDC2, ZC3H12A, HNRNPC, PABPC1, CPEB3, PUM2, RNF40, YBX3, KHSRP, CDK9, FMR1, RBMS3, CPEB4, TARDBP, RPL41, FXR2, ZNF385A, SECISBP2L, CPEB2, RBM24, CPEB1, ANGEL2, IGF2BP2, TP53, CARHSP1, LARP1, DAZ3, GEMIN5, DAZ1, ELAVL2, BOLL, RBM4, AUH, RC3H1, RSL1D1, ZFP36L1, PARN, ELAVL4, HNRNPR, ELAVL1, IGF2BP1, SECISBP2, ZFP36, ZFP36L2, CIRBP, HNRNPU, DDX5, PCBP4, RNPS1, RNF20, RPL5, DAZ2, RPS7, FXR1

Column: 41467_2025_65547_MOESM9_ESM.xlsx-Summary-Unnamed_1
Genes (1594): TMX3, NODAL, HARS1, SOX5, PHB2, PMPCB, PPOX, XPOT, CNP, CMC1, ACACB, PRDX2, IRS2, CCNL2, ARAP2, CTCF, AKAP1, LAS1L, SSBP3, MICU1, KIFAP3, EPDR1, OTP, GTF2I, SYDE1, CPT1B, WBP11, PRPS1L1, LLPH, MYO9B, PSME2, ASPH, AIFM1, BLMH, PNO1, CALM1, LBR, UBE2N, RHOT2, XPR1, PRORP, CPSF2, XPO7, WDR12, RBM25, NUP93, SMYD3, WDR75, PGAP1, HK1, ATP5PO, BCL7B, LYAR, VAT1, ISYNA1, SCYL1, FLNB, RAI14, MAT2B, PTCD3, STAG2, UBR4, ABCD3, COPB1, MCCC1, BAG2, ASF1A, DIDO1, TFB2M, BAP1, NOP58, AGAP1, ASF1B, CPSF6, ZMYM2, ILF2, PRDX1, CPT1A, MTA1, NOC3L, PLPP5, SSUH2, EMD, MOGS, VPS45, FIG4, RP9, DKK1, MRC2, PGAM5, DHX16, SLC25A6, ANXA6, BAZ2A, CASP3, CSRP1, IFRD2, ACTB, NOC2L, DDX59, IDE, STIP1, UTP15, MGP, SSBP1, ATXN2, CHERP, DIP2C, PABPC1, NPAS2, SAMD1, SNX4, REXO4, AP2A2, SARM1, HNRNPL, PTBP1, UBXN7, CNBP, FOXK1, SMU1, SYNE3, SMARCB1, SRPRA, GPD2, EEF1G, BMS1, KDM5D, DHX15, FADS2, PDIA6, BCL7C, MYH11, RIOX2, RAB7A, DDX31, LUC7L, PSMD1, KIF3A, WDR26, PRKRA, TECR, RBMX2, CSF2RB, TRIM28, SEC63, HADHB, TONSL, CWC25, POLR2B, CEP83, BRAP, WBP2, RFT1, MLH1, CAAP1, UBE2M, SYNPO, PRMT1, ECH1, NME1, SNRPD1, PPIA, MAP7, PHAX, MCM2, SULT1C4, FXR2, GCN1, CLK1, SRRM3, SURF4, RIF1, SIK3, ANXA5, RACK1, LSM4, TANC2, IPO4, FUS, EXOC2, WDR33, FYN, FANCI, ARL8A, TOP3A, PDS5A, ADNP, HBG1, POLR2A, RBM28, SFXN1, PYHIN1, LARP1, PHRF1, MEAF6, UBQLN2, COG1, CPNE1, SLFN5, CBX3, NFXL1, RPF1, PNKP, ACTG1, MYO3B, ARPC3, SRP14, EEF1A1, TAF8, HUWE1, NFS1, TBL1X, GRB2, WDR48, LAMB1, DDAH2, AFAP1, RRP7A, ACTN2, HECW1, PDE12, NRCAM, MCM7, MUS81, CHPF2, FKBP5, NAA10, HTR5A, GDAP1, TERF1, PRDX5, PLIN2, LONP2, ECPAS, OGT, CALD1, PAIP1, CCT6A, TPM4, NEMF, ACOT7, ARCN1, NUTF2, AP3B2, PUF60, MPHOSPH10, PUS7, BMI1, ACLY, MITF, TRPT1, ANAPC5, MFN1, RRP1B, CHGB, LIX1, SGPL1, PLIN1, HADHA, LRCH3, LARP4, DDX23, COL4A5, RP1L1, SMCO2, TAF1C, MICOS13, SIPA1, ZNF24, TXLNG, KRT82, NASP, HCFC1, SGF29, HDAC2, HERC2, ERCC3, MTA3, JPH4, RBM17, NOP9, MELK, BOLA2, FARP1, TAF12, CPSF1, NEDD1, HLA-F, PARP2, GNL3, MARK3, UBA1, RIOK1, DIP2A, TCAF1, TMTC3, CBLB, CSDE1, RHOG, ZEB1, HNRNPD, LTN1, GNAS, ERO1A, FEN1, RBM42, SV2A, CHD1L, MYH6, VDAC2, DHX40, HACD3, CAP1, DAXX, OXA1L, GSK3B, CLGN, TXNL1, CYCS, EHD1, SLIT3, DZIP1, SFXN3, BAG6, FMOD, TRIM2, EEA1, PLRG1, CPSF7, SMC3, SPECC1L, NUP50, NOM1, U2AF1, MROH7, TAF10, PI4KA, DDX46, STMN1, KNOP1, NAA15, NOP14, MPDZ, CDK6, CDK12, ACBD3, AHSA1, CDC42, PRPF3, ERCC5, UBXN1, GMIP, OXSR1, G6PD, KLF13, BATF3, UTP18, TCHH, AP2A1, USF3, HDAC6, SLIRP, FSD1, UTP25, MYL6B, SNRPD3, URGCP, GANAB, MDGA2, AGPS, TPM3, CPSF3, CAND1, AP2S1, SNX27, ZDBF2, VEZF1, DBR1, ICAM4, DDX17, TMTC2, KLC2, MUC16, XRCC1, MT-CO2, RGSL1, HSPB8, MGST3, CRIP2, FBLL1, TAB2, ARF4, CEP89, PSIP1, TSR3, KDM1A, MYH10, FAF2, RASAL2, EEF2, ILK, FMNL2, AP1G1, NFIB, ATRX, SKIC2, TFPI2, NUB1, HBS1L, NOL9, NXF1, CNOT1, FANCA, NOC4L, MED24, HIRA, TAF1A, WNT7A, DR1, AGK, LMNA, MED14, MPRIP, ITPR1, ARPC2, ACSL1, PHIP, CDK13, DDX4, CBY2, PROX1, PATZ1, SCAF4, GKAP1, PEG10, KIFC2, CENPV, PDIA4, KRI1, KIF1B, E4F1, KIF5A, NRAP, CTR9, EMG1, KDM1B, PRDX6, CBS, SND1, WDR36, NOL6, PCLO, WDR46, VPS35, DDX3X, PLD3, GNAI2, HLTF, SMAD5, NCAM1, ROCK2, GNAI3, PPP1R13B, NAT10, BRD7, SRPK1, KCNQ4, AHCY, PRG4, RPA2, SF3B1, MEPCE, TOE1, EFHD2, PTH, PAK2, TAF6L, SSH3, KIF9, TNPO1, VPS11, VAPB, ERBIN, PHF2, DDX42, WIZ, FIGN, TEDC1, RBM27, CUX1, EME1, KMT2A, LMO7, STT3B, PPIG, TCF4, LASP1, GIT2, FAF1, PLOD1, OPRD1, CKAP4, ALDOC, ARID2, ILF3, ELP3, KCMF1, ZMYM1, OTUB1, TIAM1, SURF6, LRWD1, RP1, SF3A1, NOL12, SNX1, LAMA5, IDH3B, DDX1, PLOD3, EEF1B2, GNA13, CPAP, DDX47, ASZ1, VAC14, CMIP, PHC1, UQCRC2, EWSR1, CNN3, PXDN, MYADM, MYH15, DHX57, ADD2, ABCF2, SPTBN1, TBCD, DCLK1, TAF13, RAB35, BTF3, PBRM1, PPIL4, CUL4A, TXNIP, DOT1L, ABI1, EIF2D, UIMC1, AGO1, MTPAP, MDN1, TIMM50, GRWD1, PNRC1, DVL2, NOMO1, RHOT1, MOV10, KIF14, EIF3G, WDR1, RIOX1, FMNL3, VAV2, PKN1, RTL1, DECR1, FSTL5, AP2B1, HNRNPR, PPP1CB, KRT38, TAF1, ZYX, GFPT1, CDK1, FIZ1, CTBP2, SKIC3, PDS5B, SNTB2, ASPM, KIF11, ABCD2, CSN3, RBBP7, CRACD, DHX8, CPSF4, SFPQ, CENPP, ELOA, LSG1, MAP1A, PABPC4, CHD8, IL3RA, HERC6, ZBED6, RRP12, DHX36, SUMO3, SMC4, KAT2A, KCNE2, STT3A, SAFB, NFIC, RABL6, TUFM, PPIB, PRR3, PQBP1, LCMT2, RFC2, KIFC1, PEPD, PPP1R3A, RBM14, MYH14, NOP2, SYK, STK25, TRIOBP, SARNP, OLA1, DPP3, DCD, NCBP1, XRN2, MPC1L, CCM2, LRBA, AKT1, SRRM1, IGF2R, C1QBP, AMZ1, HAUS5, PATJ, DAB2, RAC1, MYH9, PEBP1, ABCA1, TAF7, TBL3, MMP15, TAF1B, C22orf23, CCDC59, PHF23, PRAF2, SART3, SF3B3, DGKZ, BANF1, UBN2, SON, PARD3, SPAG1, TLN1, KRR1, DLG1, PDCD11, RRP15, STAU1, SMOX, ABCE1, AP1M1, TAF4B, SNW1, ADPGK, RORB, KPLCE, BBX, LDHAL6B, NOL10, BIRC2, PHB1, NBAS, P4HA1, HAND1, HAT1, MYO5A, DOP1A, CHD6, NACA2, SCRIB, CENPU, RTTN, BRD9, EPB41, MED12, GAB2, SMC2, C6orf58, SULF2, CSN2, ESRRB, MIF, SUN1, HSPB1, LTV1, TJP2, RBM23, RBM48, DCAF7, COG3, SPTA1, TRIP12, STK10, LDAH, CUL1, BLM, PRKDC, PDP1, CDC42BPA, APOA5, BRPF1, AGRN, TRIO, CDC16, PGAP4, NACAD, KIF2C, POLR3A, GSTO1, TRRAP, ARL1, CROCC, MCM9, TMCO1, TLN2, ABT1, MCTS1, ZFHX4, MAGT1, LAMP1, RIDA, TOP2B, ABCF3, ABCG5, MBD3, EIF3E, SNIP1, FRMD6, SRP54, PGAM1, UNK, ASCC2, ARF3, TMOD1, FGD4, SUPT6H, SPDYA, PRC1, RBM10, CTSA, SRSF5, TAF4, KMT2E, DIS3, KEAP1, TAF2, VAPA, TOMM20, DNM1L, RAP1A, ARAF, EHD4, ZNF22, SUDS3, SRPRB, SNRPD2, NUMB, ASNS, ODF2L, LRRC7, UTP3, IMP3, STAG1, RPP38, CALR, HNRNPC, PSMD4, RFC1, VPS50, CKAP5, DDB1, FKBP3, ZNF23, UBA5, TSR1, UBL5, RTN4, WASF1, LMAN1, ACSL3, TEX2, ABCB7, MSH3, CHD7, MYL6, PHGDH, UMPS, BUB3, NONO, PREB, PRPF31, WDR77, EIF3C, ETS1, CD180, CAMKV, DEK, NPM1, CDK7, DCX, KIF2A, WDR55, AATF, DAPK3, MAGI2, TMOD2, LRCH1, TAF6, MYO1C, PGK1, EPPK1, NSUN4, EP300, SVIL, FANCG, TRIP4, RASA3, TOP1, UHRF1, TNPO3, TAOK1, GNL3L, BCOR, EDC4, KAT8, TFAM, AP1B1, AGFG1, AGAP3, HMGB2, SRBD1, COPA, HCN2, EIF3H, AQR, KLF16, DMXL2, IPO8, TEX10, CCNL1, IMP4, JAK1, FHOD3, CEP97, HK2, NOP56, U2SURP, AP3D1, PIAS1, ALDH18A1, CNTLN, PHC2, SENP3, APEX1, TKT, GAB3, CXXC1, PTBP2, IVNS1ABP, CEP72, CMC2, DDX41, SP110, UTP20, ASTN2, MSH6, PON2, COPE, MIPEP, GABPA, PPP5C, UCHL5, SNX6, SF3A2, ACAD9, NSD2, RPL14, MORC3, TTC5, NEFM, RALB, BUD23, FSIP2, DGKD, MYO1B, NMT1, PKN2, BCAS2, TRIM5, DPM1, BUD31, UBE2O, UBA6, PLCB3, SSRP1, XAB2, PTK2, NSD3, KDM6B, SCAF8, RSRC2, TBL2, DHX38, SRSF6, NEFH, CPLX4, ANXA2, INSM2, AP1G2, CCAR2, CLK3, RCC2, CLU, CDC37, GPAM, TARBP2, FBF1, KDM5A, RGPD3, NUP85, SMG6, H2AZ1, DDX24, UTP11, CHAF1A, ORC2, PALS1, KLF12, ERCC4, NUMA1, INTS9, RFC4, DHX9, ALK, TOMM40, MRM3, SRSF7, PLEC, ELOB, DNAH9, OPA1, MATR3, SRRM2, NDC80, ATXN10, CTBP1, COPG1, IPO9, DDX5, SUZ12, NCOR2, VWA8, EED, CCNK, REV1, POLR1G, ERI1, EFL1, NEXN, CBX2, EEF1D, BICRA, POP1, HSPA9, CUL5, PPIL2, THYN1, RBBP4, CCN6, TGS1, AEBP1, MRTO4, ARL14, RPAP3, UTP4, SYMPK, RBFA, ZIC1, EIF3A, REPS1, MTCL2, SHPRH, THSD4, ASCC3, PPM1F, TRIM3, SPG7, UST, LRCH2, EBNA1BP2, TEKT2, MCM5, RSAD1, DDX60, ELP1, XPO5, TP53RK, SIK1, RFC5, P3H1, GNS, IQCE, DNM2, LAMC1, NTPCR, RIC8A, PLCD3, TCEA2, AP3M1, AP3S1, CSE1L, CBX8, CDC73, CDK5, CTSG, HMMR, RFC3, HNRNPK, LARP7, CHD1, UBTF, ATAD5, MFAP1, TFRC, NUBP2, CDC27, CALU, TCEA1, RRP1, U2AF2, PSMD3, TASOR, KRT8, SLX9, BUD13, PSMD7, NMT2, SRPK2, OR6K3, AKAP9, CASZ1, ACAT1, IPO5, PWP1, MAP9, PPID, TAF5, DDX55, CSRP2, AURKAIP1, KHSRP, FAS, FKBP4, DDX52, CCDC88A, PWP2, IPO7, PFDN2, CD44, MCM3, MRE11, RPP25, HSD17B10, NOA1, BCL7A, GRSF1, VDAC1, PRSS8, AIMP2, KRT83, RPTOR, KIF1C, TIGD1, FHL1, NOP53, RWDD4, PCCA, STRAP, NUMBL, NEDD8, FUBP1, UACA, CHD3, EMSY, NEDD4, CMTR1, TNNT3, LIMA1, RRM1, SSBP2, ACTC1, CEBPZ, PXDNL, UGDH, RGS14, DLG5, MAP4, MAK16, PHF6, EYS, FLNA, G3BP1, KIF5B, ACACA, PANK4, EEFSEC, ABTB2, RBM15, TWF1, PCCB, PTN, FRG1, TUSC3, EIF3L, BLOC1S1, ZFY, NUP42, MEX3A, SGO1, RHOF, TAF9, ARAP3, LDHB, MMS19, DLD, MED20, VSX2, NUDT21, PCBP1, HINT1, FLII, APLP1, MYO1D, DDX10, RPS19BP1, PCNA, WASF3, GON4L, WDR59, KIF5C, HSH2D, TRMT6, SALL2, HIPK4, DCTN2, CAPZB, TSG101, ADTRP, STUB1, PPME1, NME2, CLIP4, NSF, CWC22, UBR2, RBM26, TRMT1L, FBXO11, SHQ1, KAT7, LEMD2, KIF3B, INTS11, DAPK1, CLIP2, HDGF, NSUN2, BDH1, VPS39, HNRNPM, UFL1, RAPH1, RO60, RBBP6, PSMD2, FLNC, ASTE1, WDR3, DCLK2, DNMT1, HOOK1, RMP64, PPP1R12A, AFF4, FARP2, WDR18, DVL1, PHF10, PARK7, HNRNPU, ARPC5, SACM1L, STEEP1, SMTN, DHX37, DHX35, SF3B2, MTMR1, CLPB, STRA6, RORA, SLK, MTCL3, EP400, CEP78, VPS4B, LRRD1, ANK2, POLR1E, EZH2, RBM20, GATA3, SMAD2, EMC6, HUNK, PELP1, SBF1, TANC1, RBPJ, SPART, CLIC1, RTRAF, TAOK2, BPTF, CUL2, FDPS, JMY, ABCF1, MT-CYB, FCF1, MTDH, ESRRG, SLX4, APC2, PRR12, TAF9B, RAB1A, AKT2, VCL, EIF3B, SYNC, DDX49, NEFL, PNMA2, XRCC6, SDHB, SSX2IP, BRPF3, TAF3, DDOST, SRP72, TMOD3, FBXW4, PDIA3, MTREX, TAF5L, DKC1, MUC19, SRP68, DMAP1, ERCC2, TPP2, SMG1, ALYREF, XPO1, ESF1, PPP1CA, MYO6, FXR1, RFTN1, SIN3A, NFIA, RAB10, COPB2, RAB5C, TFCP2, DRG1, TPT1, SNX9, ADD1, ZFP91, SMNDC1, HDAC1, HELLS, DDX6, GPN3, PELO, SHOC2, RSBN1, SLC30A3, PACS1, EXD2, MCM4, PARP12, EDC3, H2AC25, IP6K3, POGZ, MLLT10, SAP30, EID2, MLLT1, PLCG1, SYNE2, RBBP5, RAB15, PADI4, ELAVL1, MSH2, ETV6, TBX22, MARK2, RAD50, ENPP5, VDAC3, GCKR, NOB1, ELOC, NSRP1, EXOC4, LZTR1, G3BP2, RAD17, UPF1, TTC34, TFEB, NSUN5, ACTN4, RAN, ARPC4, DDX18, CPNE3, CHD9, ZMYM4, SUPT5H, C19orf53, KLC1, NAGK, ALCAM, API5, ERMP1, FHAD1, SPAG9, MND1, LETM1, HMCN2, THEM6, ASH2L, NKAP, GLYR1, AP3B1, INTS8, PPP1R12B, PHF14, SRSF4, KTN1, ALMS1, MYEF2, STOX2, TPR, SCRN1, CRIPT, MCMBP, PGM1, PAFAH1B1, HPDL, CDC42BPB, H1-0, LMNB1, TMA16, COPG2, ESRRA, DLEC1, ROCK1, HGF, DCTN1, ESYT1, RBBP8, NEK9, MYLK, RELL2, RPN1, PALM2AKAP2, HMGB1, EIF3F, KIF7, SPECC1, P4HB, GBP4, ACTN1, LRP6, BCR, ERAL1, PRPF19, LDHA, HES1, SYT5, CDK9, PARP1, KPNB1, RSL24D1, DDX50, SRSF8, KPRP, HYOU1, ISOC1, MAP1B, TCF25, KIF3C, LUZP1, BOP1, BCCIP, SDHA, AP2M1, DHX29, RIPK3, SYTL5, USO1, WEE1, GPKOW, HPRT1, CDC23, ITSN2, PCBP2, NGDN, ABI2, YIPF5, RIOK2, APEH, CLPX, SRRT, VGF, WIPI2, UPF2, MCM6, RGS11, SIDT2, TPRN, C2CD5, ITGAM, CADM1, DRC11, DNA2, RPA1, NDEL1, DACT1, GCC1, PGM3, PPM1G, PPM1A, SRSF3, SLIT2, DOCK6, RBM39, BAZ1A, UCHL1, CLK2, HERC5, GNMT, AMPD2, GSTP1, RTL5, FSCN1, MED1, MTA2, PSME3, XRCC5, TRAP1, SRSF1, MACF1, STMN2, PMS2, ADCY3, KYAT3, DERL1, DDX27, TFB1M, DDX56, MICU2, UBR5, WASF2, NAA16, HAND2, WDR6, SMC1A, MARK1, CHD4, PCM1, FTO, MTCH2, LYN, PIGT, PPIP5K2, ADAR, TUT4, BRD1, TPM1, DVL3, RPAP2, SELENOH, AXL, RTCB, DOCK7, HNRNPF, TIMP3, CNGA3, JCAD, HMCES, PRR11, NOL7, NUDC, EXOC1, PLK1, TEX55, PPP4R1, DDX21, CDC5L, EIF2A, PRPS1, MCCC2, OCRL, PA2G4, GNL1, PIGK, PUM3, COPS5, NUSAP1, NOP16, GULP1, MTO1, MTBP, KIF4A, NRDE2, LDB1, WDR11, LMNB2, DCP1A, WDR82, ALDOA, FKBP8, SLU7, AP3S2, PLCB4, ERP29, PRDX4, RAB5A, TBPL2, SYT11, DHX30, DDX28, GFM1, NOLC1, CRP, STAT3, FHOD1, RPN2, FN3K, ACAA1, MTPN, FMN1, DDX54, COPS4, NUCKS1, MED17, PSMD8, EIF3D, PDCD4, MYO5C, AAK1, H1-10, SLC25A10

Column: 41467_2025_65547_MOESM9_ESM.xlsx-ligandability-Protein; 41467_2025_65547_MOESM13_ESM.xlsx-Supplementary_Fig_10a-Protein
Genes (158): BLOC1S1, THSD4, RFTN1, KIF1B, CCNL2, TBX22, WDR75, TFEB, DR1, RPF1, SULF2, HSH2D, SIK1, GRB2, AKT2, HLA-F, WIPI2, PTN, RBM26, HTR5A, HUNK, RORA, NUP42, DDX4, FBLL1, FHAD1, LEMD2, MLLT1, DZIP1, RPP25, ACAA1, XAB2, CPAP, RASA3, AXL, EP400, EZH2, NODAL, GCC1, CD44, TLN2, DDX59, TTC5, CUL2, TAF8, LSM4, MFN1, HIRA, TAF13, BCL7C, IL3RA, MAGI2, LYN, ZMYM4, PRR12, SFXN3, TOMM20, RBM20, AMZ1, PDS5A, CLK2, TGS1, TIGD1, RGS14, LDAH, BRPF3, SUPT5H, ASH2L, ATXN2, KDM1B, ABCA1, NEXN, ASPH, ZMYM1, GSK3B, VAPA, GPKOW, RIDA, IP6K3, KDM5A, CBY2, CSRP1, SALL2, PTH, RFT1, FBF1, CRP, COPS4, HDAC6, PRMT1, SSUH2, HBG1, RTL5, HMCES, SYDE1, DIP2C, CNBP, MELK, BAZ2A, RP1, EYS, MITF, SLIT2, NPAS2, MED14, EXOC2, EID2, ALMS1, SAFB, SPDYA, CTSA, GATA3, RAPH1, CMTR1, NFIA, NUB1, LIX1, ICAM4, POLR3A, TUT4, RAD17, HPDL, MPC1L, GNAI3, RBM15, EPDR1, KPRP, BIRC2, HMCN2, RBM28, ETV6, FANCG, MFAP1, SPG7, CNGA3, GBP4, CHERP, CAMKV, ENPP5, TEKT2, LDB1, KAT8, DLEC1, SIDT2, SUN1, LZTR1, SYT11, CPT1B, FBXO11, PALM2AKAP2, SPAG9, KIF5A, BATF3, CHPF2, ASZ1, PXDNL, CEP89, ZFHX4

Column: 41467_2025_65547_MOESM13_ESM.xlsx-Supplementary_Fig_5a-gene_name
Genes (57): XRCC5, DCP1B, PUF60, SMC3, EFTUD2, DCP1A, RBMXL1, XRCC6, SF3B1, LSM14A, ZC3HAV1, EDC4, DDX50, DHX9, ZFR, EIF4ENIF1, TOP2A, NOP56, RPS4X, RPS3, MEX3A, AGO2, SYNCRIP, NCBP1, RPS16, HNRNPU, MYO1D, KIF23, SMC1A, MSI1, PUM1, DHX30, ELAVL2, HSPA2, HSPB1, SLC25A6, FAM120A, IGF2BP3, SLC25A5, DDX6, UTP15, RBMX, MCM7, DHX15, DDX41, DDX21, ELAVL1, EIF4A3, DDX27, ATAD3A, WDR33, FABP5, STRBP, MOV10, DCP2, STAU2, RPF2
